Paper: PMC12803930
Source: Rummagene, which extracts columns of genes from supplementary tables. Genes are given as human symbols even where the study used another organism, and not in the table's order.

Column: mmc1.pdf-3-COL4A2
Genes (69): LAPTM5, LSP1, ACSL5, SLC12A4, PLEKHO1, DCN, SPI1, HCLS1, ACTA2, C1QC, SPARC, SRGN, PECAM1, JAK3, C1S, LLGL2, PLPP3, HNF4A, STAB1, PARVG, PLXNC1, COL6A3, LSR, EVL, COX6A1, TFF3, ADGRL2, CLDN4, CD24, FGL2, FMNL1, CEACAM5, POF1B, LGALS4, TCF4, MYL9, VIM, PPP1R18, TMPRSS4, A2M, FOXF1, IGFBP7, CEACAM1, EPCAM, PHGR1, KLF5, PDPN, ESRP1, EMP3, COL5A2, COL1A2, PTPRC, NNMT, C1QB, COL3A1, LGALS1, CDH1, ENG, BGN, ELF3, COL4A1, RAB34, GMFG, CD3E, FXYD3, SIPA1, KRT18, LCP1, AKAP1

Column: mmc1.pdf-4-GIMAP4
Genes (72): EVI2B, SOX9, NCOR2, QKI, ITGAL, PLVAP, ARHGAP9, MMP2, COL6A2, SLC8A1, SERPING1, EHF, AIF1, GALNT3, AEBP1, CAV1, MAF, MSN, LBH, KRT8, ITGB4, EPS8L2, C1R, PXDN, CLEC14A, TSPAN8, ATP1A1, MDH2, DTX3, MEF2C, CD9, IGFBP3, NRP1, DDR1, COL1A1, MPEG1, ITGA4, CGN, JUP, HDAC7, CLDN7, ENTPD1, TGFB1I1, FCGR3A, LPXN, RIPOR1, CRISPLD2, LUM, THY1, IL10RA, CD3D, ARHGDIB, GMDS, IFFO1, CAVIN1, CBX6, DSG2, SRPK1, LAD1, LCP2, ITGAX, CLDN3, EPS8L3, SPON2, CD93, EMILIN1, MCAM, COL6A1, MXRA8, VIL1, VASH1, EGFL7

Column: mmc1.pdf-5-VCAN
Genes (70): GPRC5A, DSP, PDGFRA, FMNL3, CXCL14, DOCK2, MAN1C1, CSRP2, ANTXR1, CTLA4, LIMD2, COL18A1, CD52, ST14, CSF1R, PERP, WIPF1, TAGLN, LCK, EHD2, STARD10, CLIC4, SPINT2, FYN, MYO6, NID2, FRMD6, C1QA, TYROBP, ITGA5, COL5A1, NID1, TIMP2, ESAM, FERMT1, FPR3, ZEB2, LHFPL6, SLA, VWF, USH1C, FERMT3, CALD1, COL12A1, SPOCK2, ANKRD44, NXN, RFTN1, ARHGAP25, TUBB6, GNB4, THBD, FAM20C, HIC1, IKZF1, LILRB3, CD34, RASAL3, PDGFRB, TMEM54, SLAMF8, ZEB1, NCKAP1L, TNC, EIF6, SDC2, CCDC88A, RFLNB, SH2D2A, SERPINF1

Column: mmc1.pdf-6-SCARF1
Genes (71): PLPP2, CRIP2, CMTM3, GIMAP7, BIN2, PRRT2, HEG1, POSTN, MUC13, IGFBP5, FYB1, LDB2, IL2RB, CD53, MFGE8, LAMA4, GGT5, STOM, CORO1A, ADAP1, FERMT2, ITGB2, FCER1G, TOB1, FNBP1, ARL4C, AP1M2, BAIAP2L1, RNF43, CALHM2, ADGRA2, ZNF532, TNS1, FSTL1, TP53INP1, CCN1, CDH17, PRR15L, KDR, CD4, RGL1, PRKCH, CCDC102B, PLEKHO2, TBC1D9, PLAU, GPNMB, RAB25, SYDE1, MRC2, CCN2, IL6ST, JAM3, MAP7, SAMSN1, ACAN, AXL, AFDN, GBP5, OAZ2, MGP, SELPLG, LST1, CYBB, VCAM1, GIMAP8, LAYN, CHST15, COX5B, HLA-DMB, PLCB2

Column: mmc1.pdf-7-SULF1
Genes (71): ARHGEF25, NLRP1, CD248, CHSY1, EVA1B, MYO1G, GLIPR1, TAMALIN, IL1R1, SLC12A2, SRGAP2B, MEF2A, ENTPD6, ADAMTS1, CDH5, PDLIM3, IRF2BP2, IL17RA, VAMP5, CAVIN3, CD2, FBLN5, RAB5IF, DRAM1, TSPAN4, SH2B3, NR2F1, LRRC32, ITIH5, DPYSL3, PLEKHG2, LTB, YWHAZ, TMEM238, PSTPIP1, ROBO4, TRIM22, LAIR1, FBLN1, TGFB1, EIF3B, RARRES2, PKD2, PHLDB1, GNAI2, S100P, RGS1, COL16A1, PKP2, PLPP1, SPARCL1, B3GNT3, SVEP1, PKP3, CDX2, RUNX1T1, PRDM1, WAS, JAML, HDHD3, LSM7, NREP, CCL2, DHCR24, PODN, LGALS3, ZNF703, FCGR2C, PIP4K2A, EZR, GPR35

Column: mmc1.pdf-8-FCGR1A
Genes (72): ATP2B4, MISP, MSC, AHCY, F2R, FILIP1L, ERBB3, HGF, CDH11, PMP22, FKBP4, DPM1, DKK3, FOXF2, PCOLCE, TNFAIP2, CTSK, DOCK10, POLR2H, OCIAD2, C1orf162, GRK5, LMOD1, LAMB2, OLFML3, ISLR, IRAG1, ETS1, GPX3, DEFA1B, VSIR, KRTCAP3, IGSF6, SDC4, PLXND1, EPHB2, OSMR, WNT5A, SERPINH1, ARHGEF17, SLC2A3, SYPL1, SUPT7L, ADAMTS9, HLA-DPB1, LRRC8C, NDUFB9, ACP5, NDST1, HSPA1B, CFH, SNX18, NOTCH4, SNRPD2, HSPG2, ADGRF5, GPX2, OLFML2B, LOXL2, ACTG2, UGCG, TSPAN11, SLC25A5, PTPRM, HSPB8, FGFR1, PLP2, TIE1, ADA2, CD163, POLI, PLEKHJ1

Column: mmc1.pdf-11-FHL1
Genes (71): AGR2, UQCRHL, HDGF, GPR183, CD40, EBF1, CPQ, CERCAM, FPR1, ITGA6, LIMS3, HLA-DRB1, NAGK, CHST2, EFEMP2, BACE1, SPINK1, ETHE1, CD46, AGT, TMBIM6, ARID5A, EDIL3, HIP1, ESM1, MRPS35, ACKR3, TCN2, CD247, MMP12, ALDH2, PDZRN3, COX7C, AMD1, TPSAB1, ALDH1A3, PER1, FGD5, MRGPRF, HCK, TUBB4B, GALE, OLFML2A, GATA6, TFRC, CTHRC1, NCKAP5L, AFAP1L1, PTPRF, DAPK1, HTRA3, CD300A, NOS3, UQCRC2, MYH14, MAT2A, PDE4D, CALHM6, HBM, SSBP1, MRGPRE, ADAM12, PIK3CG, AAK1, LCN2, C4B, TNRC18, APBB3, FGD2, VAV1, EID1

Column: mmc1.pdf-13-CD14
Genes (71): TMEM45B, NUDT18, PPP1R14A, NDUFB3, CENPX, PIK3IP1, SLC1A5, DGAT1, PRR15, AXIN2, SYAP1, KRT20, TMEM204, RAB12, CTSO, COXFA4L2, MKI67, SLC7A1, CKMT1A, MEIS1, CSPG4, ANO9, ANGPTL2, ELK3, FAM20A, CS, ABI3, RHOQ, CYTIP, GUCY2C, SMAGP, S100A8, GBP4, MYO7B, PLXDC2, MAGED4, FN1, ITPKB, CHST1, HSPE1, NDUFAB1, GIPC1, DERL3, CAMSAP3, IRF4, TLE4, ITGA11, SEM1, RABL6, BCAP31, GLT8D2, CD163L1, TOM1L1, FZD4, NDUFS6, FDFT1, STARD9, CYTH4, BMPR2, AMOTL1, COX7A1, HLA-DRA, P2RY8, CLEC11A, F2RL3, TNS3, TSPAN6, CISD3, RPS6KA2, GM2A, ITGB7

Column: mmc1.pdf-15-DLG4
Genes (72): ZBTB18, LRATD2, ACY1, GASK1B, EIF2AK1, DLD, GFPT2, HACL2, LIMS2, YWHAB, GGTA1, DISC1, PJA2, NES, EPB41L4B, MACF1, BLVRA, SRI, ELL2, ARRDC1, PDGFB, GAL3ST4, KLHL5, NCF1, MYOCD, PEA15, RASSF2, MZB1, RPS21, SLFN11, CDX1, HES4, WARS1, C1orf216, PLXDC1, SNURF, TTBK2, MRPS34, SLC43A3, GLIPR2, CYP51A1, AOC1, FGR, HTRA1, RALY, GSPT1, PRSS3, TBC1D10C, DCTPP1, DPYD, CNN1, LILRB2, SLC25A39, SH3TC1, LTBP3, GADD45B, TAF10, ATL2, MRC1, JPT2, HSPA9, SH3D19, PABPC1, TOX2, FBN1, ANXA3, ATP9A, TPM3, CCL3, ATP5MC3, RGCC, CD79A

Column: mmc1.pdf-21-SGPP1
Genes (72): OAS1, COX8A, TSC1, KLF3, CD68, CHST14, ZNF705A, CD84, ACP1, PIM2, FA2H, SMG6, SFN, HEPH, ATIC, NAPSA, NELFCD, SNRPA, CXCL3, PHB1, KAT2B, PRKCSH, NOX1, ZNF768, DENND1C, TUB, SLC2A6, ECSCR, NDC1, HLA-DQA2, ECI1, BCAM, SPART, ZNF707, LMNB2, RUFY3, TRPM3, MCM4, NLGN2, TOP2A, MCM7, APOL3, ATP5MJ, CCDC159, CFL2, PLEKHM2, DNAJA2, MACF1, DEFB131A, PSMD8, ARID5B, PIGT, MROH1, CXCL12, FECH, EIF4G1, CD37, NSUN2, EIF3C, FAM89B, DIP2C, PDZK1IP1, H4C15, SGCB, TRAPPC9, CST1, IQGAP3, SINHCAF, DNAJB1, NQO1, MFSD1, SLC39A5

Column: mmc1.pdf-22-CMTM2
Genes (71): NRG1, DCBLD1, MPC2, LOXL1, MMP11, ZBTB7B, SNRPB2, PNPLA6, PARD6B, GID8, PPP1R9B, CLUH, PRELID1, GATA2, RAPGEF1, THEMIS2, CERS6, IL18BP, RPS29, PTAFR, PRELID3B, RENBP, CYCS, PRSS53, PDCD6, PSMA7, NCBP1, CSF3R, DLL1, DEK, C5orf24, TSPYL2, SLFN12L, PLEKHG1, IFT172, POFUT4, RBMS2, SSTR2, TTYH2, OR4F6, OLA1, SYNPO, RARB, RECQL, ZNF331, ADGRE2, EVPL, PELO, PGRMC1, DHX9, SORBS3, CBX3, TSC22D3, SPIRE2, CEP170, ROBO1, OR52N4, KIF7, CARM1, CXCR4, AIFM1, CIMAP1B, H2AC19, ITGAM, KHSRP, AQP1, BMERB1, SLC35H1, PTCD3, SLC49A3, PKNOX2

Column: mmc1.pdf-23-CNBP
Genes (71): RASSF7, DDX27, RHPN2, GDF15, IMPDH2, HEXA, SMG1, TMED4, PLBD1, UBA52, RASSF4, PTPN3, MGAT1, ZSWIM6, RPS10, NECTIN1, TCP1, TOMM7, SH3RF2, RASA3, RECK, SMURF2, DAB2, CRABP2, NME2, SLC25A1, MLEC, GSTM2, ACVR1, TSTD1, FBH1, ICAM2, AVL9, LOX, BLCAP, CD164, H4C5, CCR1, RAE1, ZFP90, CAMK1, STAT5B, OR10G4, FARSA, EIF3A, UBE2C, PDZD2, TRIM15, PDXDC1, SLC66A3, TRIM8, FASTKD4, TKT, COPE, OPCML, OSBPL2, SCRIB, SMARCD3, ZC2HC1A, TNFAIP3, NDUFB11, GBP2, MORF4L2, GSTK1, PALLD, RPN2, LTBP4, ZNF593, GGH, ARHGEF12, LAPTM4B

Column: mmc1.pdf-26-ACSS2
Genes (71): CYTH3, SIGMAR1, CHFR, TACC2, CMTM4, TALDO1, BOC, TRIR, PRELID2, DNAH8, PBXIP1, ZNG1B, KDELR1, CYC1, COPS5, HMGB3, TJP3, RPS5, FABP1, VSTM4, HINT1, PHLDA2, IKZF3, SALL3, CPZ, TMEM107, MTMR11, ENTPD4, OSCAR, ADI1, CARD8, OR56A1, AHSA1, SERPINB1, DCXR, PRNP, PDIA4, ZFYVE16, GMPS, MRPL17, RPL36A, PAMR1, CHST3, ABCC3, RUVBL2, PI4K2A, TOP1, PTPN6, PSMB7, FAM114A2, POLR2K, FOXM1, STAU1, SECISBP2L, RUNX1, SF3A2, PSME3, ARHGAP45, CHCHD3, TPI1, CALM3, TIMM50, PTH1R, DUOXA1, HLA-DOB, FOXN3, ZNF362, IFRD2, CARD16, MXD4, ZNF664

Column: mmc1.pdf-28-TRAM2
Genes (72): LTAP1, SYT2, BCL2A1, CCND1, PRL, SRC, AHDC1, COPZ1, OR8G1, SELE, SRP9, RBBP7, NSMF, SF3B5, MGST3, RPS3, ARHGAP23, CYP2S1, OBSCN, DENND2B, LINGO1, CKS2, SNX29, ERBB2, ASCL2, TRANK1, KREMEN1, CTSD, FAM90A1, NME1, ZC3H15, HOOK1, PSMB1, PTGDS, BACC1, CCDC8, MOCS1, KRTAP10-3, CC2D1A, H4C6, PIWIL3, LAT, MID1IP1, PDLIM4, OR4C3, TSPAN1, RPL31, NET1, OR4A15, ROCK1, SF3B6, CPA3, ATM, TLN1, PIK3AP1, SSU72, IGF2, KCTD12, IARS2, MRPL4, NPR2, FBLN2, SMOC2, MRPS25, DEFB121, CAPRIN1, MFNG, SFRP2, AURKA, NHSL1, GOLGA8N, BNIP3L

Column: mmc1.pdf-29-PSMA3
Genes (72): SMTN, EIF4H, ZDHHC3, NUTM2G, PTGES2, PSMA5, SPDYE3, METTL2B, TMEM100, NOP16, GMNN, MRPL3, MYO19, TRNAU1AP, ECE1, RPL35, GTF2I, DMAC1, DENND4C, XRCC6, GOLGA6L6, HMGB1, SGCA, ATRN, LIMK1, PLD6, TOMM6, PGAM5, RDH13, AAMP, ARSL, HSD11B2, UBE2Q2, RPL39, CRLS1, PTCH2, BTN3A3, IRF6, SLC7A7, HDGFL1, SLCO2B1, ETFB, STOML1, ARSD, PIGK, PLOD1, BLOC1S6, PARP4, VPS35, TMX3, NUCLEOLIN, PANK4, MIF, NCOA6, NOLC1, F2RL1, ISCU, NINJ2, DOK3, GALNT4, SFRP4, NFKB2, CSNK2B, ILF3, RBIS, IL13RA2, RNF130, OR4C12, RPL7A, VDAC2, SAMHD1, GPR15

Column: mmc1.pdf-31-HNRNPA1
Genes (72): TAX1BP1, ZMAT5, STT3B, CD5, EIF4B, CAPN6, RPS15A, PRPF19, PIAS3, KRT12, CR2, RPS16, ZBTB17, XPC, RPS24, EEF1B2, SEC31A, ENO2, MERTK, CSTF3, NINJ1, TUBB2B, NDUFA12, CNOT11, SCAP, FOXP4, MRPS33, UXT, SMARCD2, GJB1, RTKN, BTN3A2, FBXL6, GFUS, INPP5B, OGFRL1, U2SURP, PFKFB3, PRDX4, RBMX, ZNF281, AKNAD1, TNS4, RPL27, POLR1A, ZFAND1, S100A16, GOLIM4, ELOC, BUD31, ERH, SBDS, GLB1L, UCP2, ZNF484, KIF5B, HLTF, ZMYND19, PRAP1, H2BC4, HSPA8, LACTB2, BIK, ELL, WLS, COBL, LSM3, CEBPA, OSBPL8, HRK, TTC7B, MYO1A

Column: mmc1.pdf-33-RIN3
Genes (71): SPRED1, H2AC8, CHDH, BBLN, CHCHD7, H2AC20, NUDT15, USP17L15, DSC2, EIF2A, WBP1L, SMARCA4, MUC1, EIF3M, GRPEL2, CSRP1, SLC29A2, ARRDC2, CALU, HBB, PTCH1, HIPK3, DGCR6L, H2BC17, LPAR1, CLDN1, OSER1, NLRX1, CXCR6, SNRPG, LRRC1, RASSF5, EFNA1, ATP5F1D, STIM1, PDAP1, ENGASE, MYADM, ASAP1, RPL29, MRGBP, CCDC184, ZNF512, EIF5A, CD276, DUSP5, H2AC11, DAP3, RNF111, CENPP, CLSTN3, STX12, H2AC12, ZNF280D, AGPAT3, CARNMT1, SNX32, SUPT16H, SMG7, ADD1, ZNF625, PRCP, SMIM23, APLN, GZMB, HYAL2, KRTAP4-2, KPNB1, FAM221B, MCM8, MACC1

Column: mmc1.pdf-34-ZNRF2
Genes (72): RBPJ, RBP1, RPL38, BUB3, EIF3G, ITGB5, RPL35A, PIM1, IFI27L2, OR2T5, PRPS2, NAT10, GOLGA6A, TSPAN3, LHFPL2, BECN1, TWIST1, TRPA1, CHRDL2, DVL1, ZNF618, ZNF37A, RPLP2, GPR15LG, HCFC2, TRAF4, PHC3, HOXB6, FAM47B, HDAC2, STC1, HDAC5, LDHA, SMG5, SP110, ZNF428, C21orf91, EPG5, ORMDL2, TMEM164, RPSA, CDCP1, NAAA, AIMP2, STK24, MSRA, HSD17B10, PHF1, DNAAF5, MSRB3, DMXL1, STK17B, FBLIM1, NECAP2, GRTP1, KLC1, CXCL9, DAND5, ALG1L2, CTNNB1, SNRPE, BUD23, GRB10, NOC2L, GAST, PPARG, MEGF6, KLF12, VAV3, SLC6A2, JAGN1, JMY

Column: mmc1.pdf-39-CSRNP2
Genes (72): TAF4, CERK, DDHD2, VCL, CTNND1, PLD2, KIF3B, EPAS1, FKBP10, SH3BGRL, LRRC8A, SNAPC2, NEUROG2, CLECL1, INVS, API5, IGSF9B, MRPL42, DAZAP2, AAMDC, UBR1, RPS11, CTPS2, ING4, PCARE, CCL5, ORAI2, WDFY3, ZNF580, MTX3, ALS2CL, TRIM25, RSAD1, PPM1G, ADAM33, DMWD, PPP6R2, SYNCRIP, R3HCC1, AZGP1, HOXD12, CCL15, SYBU, ZNF302, RPS7, IDS, ITGBL1, CLEC4E, ZNF529, ABCC5, PICALM, PDE3A, PPIH, VDR, FHIP2A, TARDBP, AP3D1, USP18, LSMEM1, PDCD10, H2BC12L, CHTOP, CSTB, KHDC4, NCLN, ARMC9, DAPK3, EPHA2, RPL22, EDEM1, SLCO3A1, RAB37

Column: mmc1.pdf-40-RNF185
Genes (70): ARF1, APRT, ATP2C2, GALNT6, HES1, ADGRD2, EIF5, ZNF391, H1-0, ZNF397, DNAJC1, RPL11, SERINC1, SYP, SRSF2, PHTF2, CCL21, STT3A, ABHD14B, NOP2, TRA2B, SLC23A2, PSMD7, COLGALT1, ITPK1, VEGFB, NFKBIA, FRMD8, GABBR1, UNC5A, ATP5F1C, CYP1B1, OR7D4, GATD1, CHMP7, HCCS, LITAF, SYT5, GRHL2, DNAJB11, RALGDS, U2AF1L4, NKAPL, RABGGTB, ZMIZ2, YDJC, H2BC9, SOD1, PRMT1, TMEM154, EGFL6, LYZ, NDUFV1, PIK3CA, THEM6, CHKB, NUP98, COXFA4, POR, MUL1, PHTF1, CEP55, RPS12, CPNE3, IMMT, CIAO2B, SLC15A4, EFCAB13, COXFA4L3, RBM14

Column: mmc1.pdf-41-ICOSLG
Genes (70): POLR3D, PSME1, ZNF775, TENT5C, CAMK2N2, ZNF557, PKP4, H4C8, RPL32, PLOD2, AK3, LMO4, SLITRK4, NUTF2, DUSP1, STARD13, DIS3, HKDC1, ZNF483, BACH1, NAA50, BRIX1, CCNC, EFNB1, PMEL, QARS1, KRTAP9-6, ZFTA, PSMD14, CAMTA2, TEAD4, ELMO3, RPS20, DNPH1, COMTD1, NXF1, C12orf57, TOMM70, FCHO2, SEPTIN11, PRSS8, TTC33, TWF2, MTRF1L, GNG10, SVBP, SCN8A, PLCB1, DYNLRB1, CT47B1, SLFNL1, DHCR7, RGS12, FAT1, SEMA3A, SMPDL3A, SIVA1, SMIM26, ARF3, PIAS2, PTRH2, RNF138, HACD3, WDR43, CD8B, RAB7A, HRH1, SHB, RAB17, PBX2

Column: mmc1.pdf-43-LSM2
Genes (72): GNL3, PRIMPOL, ABL2, RPS27A, MED13L, INPP5D, PLEKHA7, C1QL4, XPOT, ADRA2B, NIPA1, H3C7, DPEP1, PLK1, PRPF39, ZIC3, DIAPH1, ANGPTL4, BDKRB2, MRPL9, H2AC16, ZNF214, MYO15B, BDH2, RPL9, DNAJA1, WDR45B, PARVA, GSN, CHIC2, UBA2, DDX18, GCN1, TMC4, ABLIM1, OR4K5, UQCRFS1, PDIA3, RPS27, FUS, C18orf32, SLC25A6, STX1B, INSR, DIPK1A, GLYR1, PF4, KLF16, THAP6, MTHFD1, RPS8, PRRC2B, SP100, IDO1, ZSWIM8, OR52N2, DIPK1B, E2F4, IL1B, VPS11, ACAD9, NTMT1, STRADA, STIP1, PHB2, DNMBP, H2BC11, TGM2, PFKFB4, GNLY, CREBL2, ERC1

Column: mmc1.pdf-45-THBS4
Genes (72): XRCC5, CGRRF1, NDUFS2, YIPF6, LYSMD2, GPR155, SOD3, PEBP1, TCF20, AP1G2, IFNA14, CLDND1, STAP2, PUF60, H2BC13, THOC5, MRPS10, PCBP1, YJEFN3, PABPN1, PSMB8, POLE3, EEF1E1, FBXO32, DIO1, REV3L, MRPL52, RELT, ASZ1, ACADM, SNUPN, SH2D3A, CTPS1, ABO, CFAP95, XAF1, PRKAB1, GART, LRP12, TANK, NTAN1, LZTS2, RWDD4, MRPS18B, TMBIM1, HADH, OR11G2, DLG3, SLIT2, CLNS1A, GOT2, MSH5, RNF144B, PDZD8, CSMD3, CXCL13, IL17RE, VPS29, H2AC14, POLDIP2, ATAD2, HMGN1, PARP6, CCDC12, UBAC2, CDK10, KRTAP12-3, DNAJC11, KLF9, SRSF10, SS18, C12orf75

Column: mmc1.pdf-46-NFASC
Genes (72): PPP4C, NEGR1, FAM219B, APEX1, PDCL, PITRM1, UCK2, DLG1, AHR, TRIM51, SALL4, CHAT, ZDHHC17, CD59, XPO6, LXN, RPS25, DNAJC4, CANX, GLO1, HNRNPCL3, FUT6, NUDCD3, TSFM, PFDN2, LY6G6D, CPEB4, TAS1R3, C6orf136, CNIH4, METTL26, PML, SOCS5, EI24, OXSR1, MRPL2, PIP4P2, NIN, PAQR5, USP54, PLEKHH1, TMEM175, GAA, EEF1G, COX17, SLC3A2, DENND6B, UBAP2L, DBI, FKBP3, CYP20A1, TSN, ZNF264, NPM3, TOMM40, PLCB3, ITPRIPL2, HMGCS1, IPO5, LAMTOR2, FAM193A, CPSF6, KCNK4, ZNF419, SYNGAP1, FOXO4, NOXA1, TASP1, CPEB3, PCK2, SATB2, ACSL4

Column: mmc1.pdf-47-C19orf53
Genes (71): CCM2, MAGEA4, EMP1, FANCC, RARA, THRA, CKS1B, OR2M5, CRIM1, FAHD1, PDRG1, AATF, MAVS, NCAPD3, ETFA, RSU1, KIF16B, GDI1, FNBP1L, PABIR2, DRD5, CES2, CSRNP1, SACK1E, DNAJC22, CUL3, CSNK2A3, TUBA1C, RPL7L1, FABP5, LRP11, CASP4, NRDE2, CCZ1, WDR77, TAF1D, VPS37A, TSHZ1, PFN2, OPTN, NR1H3, NSMCE3, SELENON, LMF2, CXCR2, NBEAL2, WRNIP1, IL4I1, PAM, NPM1, UBAP2, ZNF787, PFDN6, CYB561A3, SORD, LMBRD1, RAB4B, CA5B, C11orf68, RAB27A, ESRRA, MALRD1, TMEM14A, OVOL1, AKAP12, RPS17, E2F1, CMTM7, CYFIP2, KCTD10, MAD2L1

Column: mmc1.pdf-49-ARFGEF1
Genes (71): DNAJB14, TBL1XR1, RNF207, RPIA, HUWE1, ASAH1, INPP4A, RECQL4, TRPC4AP, ZMAT3, MAN1A1, OTUD6B, SLC5A6, VAMP8, RNF2, PICK1, CCDC14, SDCCAG8, CASZ1, ZNF821, ARL2BP, SLC38A2, VRK1, MRPS30, MMP15, CLASP2, HNF1A, MIB1, GANC, ATP5PF, RBM12, ANKRD30B, HES6, FLCN, CALM2, ZBTB7A, SND1, ISG20, GTF3A, MVP, CCL3L3, HS6ST1, CFAP298, RPL5, OPA1, ATN1, BAGE5, ARHGEF3, SORL1, GNG5, OR2J3, TMEM167A, SCX, H1-5, RNF126, TPST2, ARRDC3, CSTF1, ZNF616, LARGE1, DNAJC15, CPNE1, CIC, SGK1, TBC1D13, SCO2, OAZ1, TNNC2, TMEM263, COG5, SDHD

Column: mmc1.pdf-52-RASSF1
Genes (72): MYH9, ITPA, DDX1, NEBL, HOXB5, SPR, AP2B1, ANKS6, FAM120C, PLEKHG6, NPC1, GLCCI1, SVIL, HSD17B11, BACE2, OPRD1, AGFG1, B3GALT1, PRDM2, MUC20, NPEPPS, MRPL21, ARL4A, EZH2, CRADD, ARFGAP1, ADSS2, TMEM63B, ISG20L2, SPPL2B, ARSI, BST2, RACK1, RGS2, CLN6, TTI1, RHOT2, PRAMEF17, CIRBP, ATPAF2, TP53BP1, GOPC, EZH1, SET, RTRAF, CYB5R4, PRDX3, GIPR, ITPRID2, RBM3, ULK1, HJURP, GSTA1, ZNF771, GABARAP, DTYMK, AGO1, SPDYE5, CAPNS1, UBE2A, LMO7, SAMD3, FLYWCH2, MAN2C1, ARFIP2, CEBPZ, RPL21, PRSS22, RBM38, UBE2K, MORC3, MAGOH

Column: mmc1.pdf-54-TAS2R60
Genes (70): PABPC1L, GNPNAT1, CRCP, SIDT2, ITM2B, GNL3L, GNA15, NUP58, NUDT5, DACT1, PLBD2, DDB1, PSMD13, CDK12, PIP5K1C, CREBRF, FAM241A, GSAP, IFT57, FYTTD1, GRIN2A, KIR3DL1, CLN3, IFITM1, PPP1R35, OVOL2, CDC50B, TOPBP1, UBQLN4, LZTS3, EPHB3, ZNF598, GSKIP, KSR1, COASY, INCENP, PPP2R5A, FANCI, PLA2G2A, EXOG, NBPF12, MCPH1, DGKQ, GRIN2D, CDKN2D, POLA1, KCNMA1, NFATC2, HMGCR, PPP4R3B, DNAJA3, EFNB2, ST7L, CTNNA1, CD79B, PRKAR1A, KCNK5, MECOM, FRG1, QPRT, SLC7A5, SHH, MTMR3, NKRF, PI3, LAGE3, FAM193B, MCOLN1, GOLGA4, GADD45G

Column: mmc1.pdf-55-SMIM10L1
Genes (71): ATXN3, SPC24, CFLAR, OXER1, USP7, DDC, D2HGDH, NENF, PHF14, NONO, PIK3CB, TM6SF2, NOB1, CARD10, DMXL2, NIPAL2, PPP1CB, SPAG7, NBPF19, NT5C, SNX11, PDPR, HPRT1, STAMBP, CLIP1, TUBGCP6, PNRC2, EPB41L1, MRPL19, PCSK9, STAG2, MRPL1, RPL26, C1QTNF3, PNP, ACLY, TRA2A, LPCAT3, CYP4V2, FITM2, PDCD5, OSBPL9, LSM14B, SERINC3, ISOC2, ATXN1, CREB3L2, ARHGAP17, RAC1, DDX5, CDK2AP1, HIVEP1, CCNF, TSPYL4, LAMTOR5, EXT1, BLTP1, CHRNB1, ZNF578, ACOX3, UPF1, ASAP2, PARVB, CAPZB, CMPK1, OR51S1, TPM1, EPRS1, CGB2, UCHL5, TMEM44

Column: mmc1.pdf-57-GCNT3
Genes (71): EFNA2, IFIT2, EPN2, SF3B4, CHID1, ACTR3B, THOC2, BCCIP, TOP3A, HERPUD1, SPON1, BRCC3, ANO1, TP53RK, IPO9, WWP2, SNN, HOXB8, ZFYVE26, SNRPA1, CAPN5, GAL3ST2, METAP1, ZNF845, ITSN1, ZNF117, IFIH1, EWSR1, SCYL1, NABP1, ANKS4B, CHCHD1, HNRNPA0, NABP2, AP1AR, TSC22D1, DAG1, NUTM2F, CHLSN, ITGB1, G3BP1, CDC16, KIAA2013, LGALS3BP, UBE2L6, SLC2A5, LARP4B, DHRS11, KCNQ1, EIF2S1, MFSD11, ATG13, NCR3LG1, SLC16A10, PLAC8L1, RRP36, UTP4, SLC37A4, DMRTA2, PHC2, EMD, XIAP, ZNRF1, IKZF5, PCGF2, KCNN4, SRSF7, ANTXR2, MICOS13, METRN, VCP

Column: mmc1.pdf-60-KAT2A
Genes (72): TNFRSF1A, HBA2, BAZ1B, PODXL2, PCID2, XKR6, RASA4, CLPTM1L, MARK4, GPHN, LBHD1, RALA, COPS6, CARMIL1, SRGAP1, MROH6, ARPC3, HEATR1, EPS8L1, FAM114A1, HBA1, FNTB, ZFX, DPM2, ANXA11, ETS2, SRPRB, GLT8D1, MPRIP, SNF8, CDC27, CBS, ELAVL1, CTC1, FLNB, YWHAQ, RPL4, ACO2, VCPKMT, ANXA8, AMIGO2, MAP3K5, RRM2B, RABAC1, PIP4K2C, TFAM, RER1, PDCD6IP, CHMP2B, WWC1, GSK3B, HMGCL, MSLN, FRAT2, FHOD1, MED4, UBE2D2, MTIF3, TXNDC11, TM7SF3, EIF4E, ATAT1, MAPKBP1, ATP1B3, EPHX2, RHBDD1, MSMO1, RAB15, ZNF816, GPATCH4, AMH, CRIP1

Column: mmc1.pdf-61-PRPF4B
Genes (72): ABCF2, RRAGC, INTS1, CORO2A, DDX54, SERPINE2, CEP43, HIGD2A, GNPDA1, PCYT2, SKP1, TRRAP, TIMELESS, BMP2, HGD, TMX2, COX11, NKD2, NSA2, MELK, KIFC2, CHIT1, ARMCX6, AURKAIP1, BOP1, KIF18B, RHPN1, MELTF, MPZL1, SRRT, SPPL2A, SMAD4, CLIC3, CUTA, YWHAG, DIAPH3, GPT2, INF2, CDK9, TAB2, YIPF5, STUM, COG2, SAT2, KTN1, CYP2J2, SRA1, MFF, MCM2, APMAP, ADIPOR2, TEX264, SOAT1, NT5C3A, ENTPD2, GOLGA1, YEATS2, TCEAL8, APBB2, RRS1, PPT1, PPP1R12A, CAMK1D, APOC2, ERG28, CCL20, HOXD11, IL13RA1, KLF13, USP10, SQSTM1, CDCA7L

Column: mmc1.pdf-62-KIF2C
Genes (71): DUX4, QRSL1, CTTN, MMD, AP2A2, PYCR2, LTV1, ZNF195, PDS5A, PKN2, IBSP, FGD6, BTG2, HAT1, ZNF518A, APOL2, ARHGAP18, ZNF511, TRIP13, CRACR2B, PGAP2, TMEM9, KIF21A, BBX, NCKAP1, KIF12, PTK7, TXNRD1, ANKHD1, RAD54L, MCEE, SAMD12, DCAF5, NCOA5, TGFBR2, KCNE3, TACC3, ZNF577, GPBP1L1, KIFBP, MAGT1, NUP88, TCOF1, ITPR2, CDK13, PIK3C3, NSF, DPM3, UHRF1, CELF2, ORAI3, ATG7, SLC41A1, MTG2, ALG5, NMD3, SLC10A7, GFM1, MRPL33, BAG4, COA1, ZNF358, UBE3C, CCL28, SLC39A4, SH3BP2, USP39, SLC25A13, ACE, KDM6B, PYM1

Column: mmc1.pdf-66-CES3
Genes (70): PHF6, PTP4A2, CNOT9, ZNF282, NCDN, JUND, B2M, EXOC6B, EEIG2, ZNF823, EPHA1, GNPTAB, IMP4, COG3, PM20D2, MCMBP, ATP2C1, JAG1, NDUFA2, TAF13, TSEN2, PRR22, IDH3A, DUSP22, PIAS1, SLC7A2, CRELD2, AURKB, CARS2, STX16, RPS6KA1, LARGE2, NDUFB5, IL4R, NUP37, MRPL30, DDX51, ZNF22, SSRP1, SCLT1, TAF7, SMU1, UBL4A, FBXO15, MAP3K2, TCIM, LRP1, VPS8, IGF2BP2, PI4K2B, NECAB3, MRPS14, KALRN, KIFAP3, CCDC28A, CYB5A, PUM2, NOP53, PCLAF, WDR89, DDX46, POFUT2, DDX56, PRKACB, MTX1, CAMK2G, MAOA, VWA2, CDC45, EIF4A2

Column: mmc1.pdf-67-UNC45A
Genes (72): VSIG10, LYPLA2, DPH3, ELOVL1, C4orf46, IQGAP2, REXO4, PRMT8, GNE, YIPF2, LARP1B, TTC7A, MMP1, PCSK7, ZNF710, FOXO3, FOXG1, NAA25, EXOSC5, COL17A1, ARGLU1, DHFR, HK2, TESC, TMEM87B, H1-7, SS18L1, RRP1B, COL27A1, RCC2, SPPL3, AMN, NCEH1, MTCH1, PWWP2A, CBX8, RND3, DCTD, AMY1A, NUP93, SLC44A1, DIP2B, PXMP2, DNAJC21, HIBCH, SPDL1, MCTP2, RCC1, PIK3C2B, NT5DC2, UBE2E3, RNF181, RHEB, C2CD2L, MUS81, DNHD1, FBXW11, RPS6KA3, SAE1, C8orf82, LLPH, HMGN2, BCL10, SMIM15, FEN1, CDS1, EXOC4, PHACTR4, TACC1, TSLIG3B, HILPDA, METAP2

Column: mmc1.pdf-68-CD81
Genes (71): H2AC7, ZDHHC12, BARX2, INSIG1, CKB, BLOC1S2, NR2C2AP, GABPB1, FXR2, DCTN6, HERPUD2, CRLF3, ZNF627, CORO1C, GYS1, CCHCR1, ELMOD2, CMC2, SMAD2, RASAL2, GUCD1, PTPRO, PDP1, DOP1B, VBP1, MAGED2, PDF, GTF3C3, ABCB9, MSRB1, REC8, BROX, EIF3L, URM1, MTDH, TFF1, EPB41L5, EHMT2, DENND1A, SEMA3C, PTPRJ, SLX9, EXOSC7, TRIM5, TOX, ALDH1B1, TSG101, DCBLD2, AHCYL2, CAMTA1, ZFP36L2, VPS13A, TRIM14, SIGIRR, IRAK2, SOD2, KLHDC4, POLR2L, PTPN2, CPNE7, NELFB, RPAP3, TC2N, MT2A, LDLRAP1, NOM1, LRG1, CPSF3, ADAT2, NUAK2, MTA1

Column: mmc1.pdf-69-GALNT5
Genes (72): LYAR, CLIC5, MAP4, TSR1, LPCAT4, PCNP, CDKN3, CDKN2AIP, HELLS, STXBP6, RTEL1, PIGO, TEX261, SKA3, MAP3K1, PYCR3, EXOSC3, LGR5, POGZ, PEDS1, IFI44, NDUFAF2, TIMM23, CCDC9B, TLE3, MED7, PSAT1, GRN, PLEKHA6, P2RX4, MOGAT3, PKD1, RING1, RAB20, NUCB1, RNF5, ATG4B, CLINT1, CRTAP, MEA1, FADS1, TCF7, NXT1, ISG15, DUOX2, UAP1, GDI2, AAR2, YARS1, DGKZ, GSR, ZNF267, LUC7L3, MTA3, GRINA, RIDA, FBXO38, FANCA, MRPL47, WIPI1, DHX34, H2AC25, INAVA, ZNHIT3, MLKL, PARP12, MRPL16, NDUFAF4, MRPL49, ARRDC4, USP15, ZYX

Column: mmc1.pdf-71-ARCN1
Genes (72): SETX, MRPS28, NIP7, LCE2D, OSBP, RBM26, RRP9, CCNG1, LRP8, ZNF800, IRF7, AMOT, SMPD4, XRN2, BLTP2, TMEM129, TRAF5, FZR1, CASP10, GTPBP4, SOCS6, MFSD6, TOR4A, TBCC, USP1, ARHGEF2, NECTIN4, GOLM1, RORC, ALKBH7, GPALPP1, PTMS, MAN2A1, TRIM27, RNF103, NOL3, CAAP1, SAA2, YME1L1, MTX2, COPG1, TRAPPC6A, TRNT1, RBM25, FUCA1, ALKBH5, TIMM23B, STYXL1, NUDT14, LYPD6B, MUC4, ATR, USP6NL, GIT1, MALL, PCGF5, IQCE, NSL1, XPO4, GPN1, C8orf33, ZMYM2, MAP2K6, FOXQ1, CLDN2, FAM110C, TP53INP2, SYNE4, PCMTD2, HNF1B, RMND5A, HSPB6

Column: mmc1.pdf-72-ZNFX1
Genes (18): MIEN1, SHROOM1, LCOR, POLR1H, PRKD2, CALML4, LEFTY1, RIF1, WDR59, ADAM10, NOS2, MTIF2, NAXD, RAP1B, GALNT12, TES, SULT2B1, POLD1
